Paper: PMC4274233
Gene lists read by software from the paper's tables and supplementary files (Rummagene). Names were converted to human gene symbols, whatever the organism studied; row order is not kept.

Column: v1.xml-Table_1-Primer
Genes (9): ACAN, CDH2, COL1A2, COL2A1, GAPDH, KRT18, KRT19, KRT8, SOX9
